Paper: PMC2622716
Gene lists read by software from the paper's tables and supplementary files (Rummagene). Names were converted to human gene symbols, whatever the organism studied; row order is not kept.

Column: mv-v15-45.nxml--Gene
Caption: guidance KEGG pathway was the most highly represented in the “macula cf surround” list. **Table 5**  Differentially regulated axon guidance genes, p<0.01ABLIM1ARHGEF12CDC42CHPCXCR4EFNA4EPHA6EPHB1EPHB2FYNGNAI3ITGB1NCK1NRP1NTNG1PAK3PAK7PLXNC1PPP3CBPPP3CCSEMA3DSEMA4FSLIT2SRGAP2UNC5D
Genes (14): FGF2, FGFR4, GAPDH, NPPB, NRP1, NTNG1, PLXNA4, PLXNC1, SEMA3D, SEMA3G, SEMA4F, SERPINF1, UNC5D, VEGFA

Column: mv-v15-45.nxml--Gene_symbol
Genes (24): ABLIM1, ARHGEF12, CDC42, CXCR4, EFNA4, EPHA6, EPHB1, EPHB2, FYN, GNAI3, ITGB1, NCK1, NRP1, NTNG1, PAK3, PAK5, PLXNC1, PPP3CB, PPP3CC, SEMA3D, SEMA4F, SLIT2, SRGAP2, UNC5D
